Gene lists read by software from the paper's tables and supplementary files (Rummagene). Names were converted to human gene symbols, whatever the organism studied; row order is not kept.

Genes (33): ALPI CCK CCL20 CFB CLDN1 CLDN15 CLDN4 DAO DEFB1 FAXDC2 GBP1 HNMT HSD11B1 IDO1 IFNGR1 IGF1R IKBKB IL10 IL17A IL22 IL6 INSR MUC13 MUC2 PPARGC1A REG3G SI SLC16A1 SLC39A4 SLC7A8 SOD2 TLR2 TLR4
Column: fvets-12-1645900.nxml-Table_4-Item

Genes (43): ACTB ALPI CCK CCL20 CLDN1 CLDN15 CLDN4 CXCL8 DAO DEFB1 FAXDC2 GAPDH GBP1 GPX2 HNMT HPRT1 HSD11B1 HSPA4 IDO1 IFNGR1 IGF1R IKBKB IL10 IL17A IL1B IL22 IL6 MUC13 MUC2 NFKB1 NFKBIA OCLN PPARGC1A REG3G SLC16A1 SLC39A4 SLC5A1 SLC7A8 SOD2 TBP TGFB1 TLR2 TLR4
Column: Table_1.docx-0-Gene

Paper: PMC12434765
